Gene lists read by software from the paper's tables and supplementary files (Rummagene). Names were converted to human gene symbols, whatever the organism studied; row order is not kept.

Genes (49): VWC2, ACSS2, TNFSF14, NRP1, HLF, CXCL11, PPT1, GPX7, TIMP3, MFGE8, CREG1, OLR1, IL22RA2, TGFBR1, ROR1, CD8A, RHOB, RSPO1, COLEC12, CD72, CDSN, IL6, MLX, IL6R, GOLM1, MMP13, GPR37, ATL1, PRL, TPMT, FADD, LIPN, MATN3, FCN1, ENTPD1, CD209, KLRC3, PLTP, IMPA1, CXCL13, GREM2, NMI, TCL1A, CRTAM, RASA1, CXCL10, HK2, CSF1, FSTL3
Column: CTS-18-e70444-s001.xlsx-S10-Unnamed_1

Genes (96): ST6GALNAC4, FURIN, NMI, NRP1, PRL, RSPO1, LUM, GREM2, CRTAM, PDGFC, COL2A1, TCL1A, CXCL13, NID1, MATN3, GPR37, MLX, CD72, NGF, PPT1, ARPC3, MAP2K4, HLF, CDSN, KLK3, IL6R, TGFBR1, GCA, LEP, CD209, MDK, OLR1, CYCS, IL22RA2, COL1A1, ROR1, KLRC3, CXCL16, EPO, LIPN, FCN1, COL3A1, GOLM1, TIMP3, ACSS2, HJV, ULBP2, TPMT, C1QTNF1, NPNT, IMMP2L, NDUFS4, YAE1, HPGDS, MFGE8, ZBTB16, CSF1, HK2, CXCL10, CXCL6, FADD, IL1RN, H6PD, IMPA1, VWC2, ALPL, CXCL11, COL5A1, RHOB, GPX7, LPCAT2, ADAMTSL1, PLA2G7, CXCL3, NRP2, CA10, COLEC12, MMP13, LGALS9, PLTP, NTF3, TNFSF14, PLXNB2, CD8A, ENTPD1, MX1, APOA2, FAS, IL6, RASA1, NAP1L2, TP53, CCL22, CREG1, FSTL3, PROK2
Column: CTS-18-e70444-s001.xlsx-S10-Unnamed_5

Genes (141): TPMT, TIMD4, DKK2, DEF6, CD84, RARRES1, AMOT, TGFBI, BTN1A1, NEUROG3, DKK1, CCN2, F2, COL6A3, VWC2, LAMA3, TRIM55, NAP1L2, PSIP1, KLRC3, IL18BP, CNTN6, B4GALT6, RNASE2, HPGDS, MATN3, COL1A1, PCSK9, ANKMY2, IL6, TP53, FCER2, SLC5A8, COL2A1, CTHRC1, CHFR, PXDN, MICA, NTF3, HSP90B1, XRCC4, VIM, CXCL16, MOB3B, DDX39B, HIPK3, PRL, TPST2, HSD17B7, CYBC1, STMN2, CREG1, EMC10, TLL1, CD209, IL19, TGFBR2, TNFSF14, HLF, CXCL8, TRAF4, CYCS, NONO, PTH, PLG, RELN, FSTL1, BGN, FGF7, TIMP3, CD247, CXCL9, FAS, CRH, RHOB, CTSA, PADI4, CBL, BMP5, SLAMF7, UMOD, PCDHAC2, SGK1, IL6R, GPX3, NT5E, FGF9, CXCL11, AIM2, IMMP2L, RBL2, NID1, SMOC1, BCL2, PPP3R1, WNT5A, RET, CDC25A, NCR1, APAF1, PDCD1LG2, PIGR, LIPN, LEP, APP, COL3A1, FGL2, CRP, HAVCR2, TNFSF13B, PTGFRN, LILRB3, CA10, OLR1, MET, MX1, TNFRSF1A, IFIH1, CDCP1, COL5A1, CNTN4, CD7, VEGFA, IFI16, MDK, NMI, SMPD1, NDUFB10, GPR37, OSM, CHRDL1, EDN1, PPP1R2, FAP, EPHA4, ULBP2, NAGK, TNFRSF21, GREM2, RAD51C, RHOA
Column: CTS-18-e70444-s001.xlsx-S11-Unnamed_5

Genes (136): PADI2, WNT5A, PDGFB, IL6, CAMP, IL37, TLR3, NDRG1, ITGB1, POU5F1, MYD88, SMARCA4, EGR1, FADD, TLR9, FGF2, GHR, IL17F, FOXO1, ANGPT2, HBB, TICAM1, PRMT5, TRAF3IP2, DRD2, HGF, EGF, ATG7, SP1, NOS2, OSM, SPP1, SORL1, UBR5, CXCL12, DUSP1, RUNX2, MAP2K1, IRF5, SCD, IL6R, ETS1, SIRT1, IL10RA, RIPK2, FFAR3, TNFSF12, NR1H4, TAFAZZIN, OGA, CTSG, C5AR1, IFNA2, STAT1, CEBPA, C5, BMP2, IL36A, LEP, BCL6, TLR7, IL18, TIRAP, TRAF6, IL1A, TLR2, PRKD1, RXRG, CTNNB1, JUNB, PTEN, HMG20A, TFRC, SERPINE1, RNF31, RELA, SPI1, CASP4, CD36, KLF6, TNF, TLR4, IFNG, TNFAIP3, TREM1, BCL3, KRT17, ZEB1, CHUK, PRL, ADCYAP1, TRADD, HIF1A, ZNF281, IRAK4, STAT3, SMAD2, LILRB4, SMAD3, JUN, PPARG, FOS, FAS, IFIH1, S100A9, SMAD4, IMMT, CEBPB, IL2, IL27, GIP, P2RX4, GRN, DDX5, IKBKB, IFNB1, NLRP12, C3, IL33, APP, LGALS1, CD40, IL1B, EDN1, BTK, KLF15, WTAP, IRGM, CCN1, ADAM17, MAPK14, IKBKG, SREBF1, IRAK3, CREB1, NFKB1
Column: CTS-18-e70444-s001.xlsx-S14-Table_S14_Upstream_regulator_analysis_of_96_miRNA-protein_targets_of_the_10_differentially_expressed_miRNAs_in_impacted_by_IFNβ-1a

Genes (183): RB1, SOCS3, MIF, TP53, FAS, SP1, IRAK4, WNT1, CD200R1, CITED2, SNAI1, TICAM1, SOCS1, CD40LG, EGFR, CD274, IFNL1, CYP19A1, LEP, ABL1, SAV1, STEAP3, MAP2K4, IL27, HMOX1, TREM1, TEAD2, NFKBIA, BCL2, SIRT1, RUNX3, IL1B, LRP6, PSMB11, PTK2, TLR3, MAPK14, IL15, DDX5, PRL, REL, IRF1, MECP2, C3, PDCD1, TSC22D3, BTK, TRIM28, NPM1, HMG20A, COL18A1, EGR1, AKT1, ANGPT2, ADIPOQ, IL17A, YY1, PRKCE, IL6, RNF5, MAP2K6, HRAS, TGFB1, LIF, PRNP, MAPK7, PDGFB, SORL1, IL2, PTHLH, STAT1, ALDH1A2, YTHDF1, CREB1, IFNAR1, TNF, BCL2L1, MMP8, IRF8, IL18, F2, NFATC2, IL3, TRAF3IP2, KITLG, MAP2K3, TLR4, APP, TLR9, INS, CRH, GATA4, CEBPA, VCAN, IRF5, FOS, YBX1, RNF31, WWTR1, RHOB, SGK1, USP18, IL1A, IRF7, FOXC2, IL7, ALB, RELA, EDN1, FOXM1, MET, RUNX2, SPHK1, SMPD1, CHUK, STAT6, ITGB1, EIF2AK2, TXN, TBK1, PIK3R1, CCL11, SIRT3, GPX1, IFNB1, NR3C1, IRAK3, STAT3, ITGB3, FGF2, MAPK9, CTNNB1, PTX3, PRDM1, TEAD4, BANF1, DLX1, CD44, RIGI, NFE2L2, NFKB1, RELB, CXCL12, RIPK1, JUN, BCL6, SRC, PEAR1, IL1RN, AGT, SASH1, SMAD2, SMAD7, HIF1A, GRN, P2RX4, MAPK1, DUSP1, HOXA5, CEBPB, COPS5, THBS1, LAMA4, RET, IL5, PTEN, PPARGC1A, IFNG, MYC, SERPINE1, SIRT6, PLG, EP300, IFNA2, VEGFA, CDKN1A, IKBKB, NFATC1, ROCK1, TIMP1, BHLHE40, STING1, SMAD3
Column: CTS-18-e70444-s001.xlsx-S15-Table_S15_Upstream_regulator_analysis_of_147_miRNA-protein_targets_of_the_13_differentially_expressed_miRNAs_in_impacted_by_pegIFNβ-1a

Paper: PMC12717852
